Gene lists read by software from the paper's tables and supplementary files (Rummagene). Names were converted to human gene symbols, whatever the organism studied; row order is not kept.

Genes (55): ACVR1, ADIPOR1, ADRB2, AMFR, ATP6AP2, BMPR2, C3AR1, CANX, CCR5, CD33, CD53, CD63, CD68, CD74, CD81, CD9, CMKLR1, CSF1R, CSF2RB, CSF3R, CX3CR1, F11R, GPR84, HAVCR2, HFE, IFNGR1, IFNGR2, IL10RA, IL13RA1, IL21R, ITGA6, ITGA9, ITGAM, ITGB1, ITGB2, ITGB5, LAMP1, LRP1, MERTK, NPTN, P2RX7, P2RY12, PLXNB2, SIRPA, SLC40A1, TGFBR1, TGFBR2, TLR1, TLR6, TLR7, TLR9, TMEM219, TNFRSF21, TSPAN14, TYROBP
Column: sciadv.adq5842_sm.pdf-10-Receptors

Genes (65): ABCA1, ACVR1B, ACVR2A, ACVRL1, ADCY7, ADIPOR2, APLP2, BMPR1A, C5AR1, CADM1, CALCRL, CCR1, CD151, CD200R1, CD47, CD80, CD82, ENG, FZD7, GP9, GPR35, HRH2, IFNAR1, IGF1R, IL10RB, IL7R, INSR, ITGA5, ITGAV, ITGB3, KCND1, KCNJ10, KIDINS220, KLRD1, KREMEN1, LIFR, LMBR1L, LRP10, LRP5, LRP6, LRRC4, LTBR, MRC2, NCSTN, NOTCH2, NOTCH4, PECAM1, PLXNA4, PTPRA, PTPRC, PTPRM, RAMP1, S1PR1, SCARB1, SMO, SORT1, TLR2, TLR4, TLR5, TMED5, TNFRSF11A, TNFRSF13B, TNFRSF14, TNFRSF17, TSPAN5
Column: sciadv.adq5842_sm.pdf-11-CD48

Paper: PMC11838000
